Paper: PMC12532041 (part 2 of 7)
Source: Rummagene, which extracts columns of genes from supplementary tables. Genes are given as human symbols even where the study used another organism, and not in the table's order.

Column: NIHMS2113445-supplement-7.xlsx-Table_S10_DEG_Chromatin-Supplementary_Table_10_Differentially_expressed_genes_DEGs_and_motif_enrichment_related_to_Figure_4
Genes (1807): C19orf12, CORO2A, RASGRP4, CIP2A, SCART1, GFI1, MAFB, POU2F2, GPSM2, FLT3, HBG1, MS4A7, PAX5, MBOAT2, PRTFDC1, KCTD12, AQP3, AADAT, ASGR2, BMF, CLEC7A, MAFF, RHBDD1, DLD, ORC6, SERPINB2, CEP97, RAB27B, BRCA2, PNPT1, IMMP2L, PNPO, DEPDC1B, GIMAP4, APOLD1, TOX, MAP4K3, DCAKD, KLF2, SELENOP, CEP57L1, STEAP3, ARHGAP30, PRUNE2, DYTN, MGAT3, NRIP1, OAS1, PTPRJ, CD3D, TLR8, PDE3A, CSGALNACT1, LBR, LMNA, AURKA, ITGB2, RASGRP2, CCSER1, DISC1, LILRA1, ABCA13, MRNIP, HOXA9, METRNL, TOM1L2, EPOR, NEGR1, RIF1, KIF20B, AQP1, BRCA1, GAB1, GPR18, ZNF808, CRHBP, NLRP3, LYAR, JCHAIN, MPPED2, ZNF738, SPATA6, ZNF507, KMT5A, CD36, CD96, CTSL, CHRM3, SCN9A, FAM43A, CD300E, PRF1, GBP2, SULF2, IPCEF1, TAF1B, PARVG, METAP2, NDRG3, TRIM10, PROM1, MYZAP, PPP1R14A, DNAJC9, VOPP1, UROD, CD22, C1orf162, IFITM3, WDR7, XBP1, FARS2, ROCK2, A4GALT, CD52, CCR1, EMP1, CSTA, IGSF10, ST3GAL6, TASOR2, DDX21, SOCS3, FAM120C, CHST15, MSRB3, SKAP1, SSBP2, MDK, CD247, ZSWIM6, IL1RN, VCAN, IGFBP7, CLC, DENND4C, CD101, G0S2, NRGN, TBC1D8B, CCNA2, DNAAF2, XK, COL19A1, ENOSF1, BASP1, RACGAP1, UBE2T, SAMD8, TCEAL3, PLXNB2, SNX24, GAS2L3, HTR4, AREG, CA2, KIF11, LEF1, DAAM1, PRDM16, VAMP5, LAT2, PRAM1, ATAD2, MYBL2, TCF7L2, CEBPA, ALCAM, KIAA1328, H1-3, CCDC138, MCM2, RFC3, TREM1, CEP152, ZNF385D, MME, NEK1, HMGB2, DYNC2I1, B2M, FUT7, SCIMP, PKM, AHNAK, DYNC2I2, CBLL1, IKZF3, KRT13, MYCT1, ARHGAP23, ZNF385A, ARHGAP19, MARCKSL1, VEGFA, CEP135, HSPA1B, STON1, RREB1, TBL1X, BMERB1, ITGA2B, PICALM, RSPH3, SOX4, TMIGD2, BPI, DSE, CITED4, RABEP1, PTPN22, TUBG1, SLC11A2, PLCB1, CDKN1C, LIMD2, PAN3, MPC2, FAM169A, HSPA8, FGFBP2, MNDA, ZNF333, ANKRD6, RAN, HEMGN, PRPF40B, TST, ZNF654, KIF2C, ANO2, CD8A, LAT, LAPTM4B, LY6E, ANTXR2, SEMA4C, AKAP7, LACC1, GSTM3, HSPA1A, C5AR1, SYTL2, GAS7, ACSS1, GPR183, NOP10, SLFN5, TFEC, CDK1, DUT, RCC1, SYT17, MKNK2, UVRAG, GTPBP4, LYST, ADRB2, EXOC6B, SAT1, CCDC152, PPP1R18, PCTP, CNKSR3, HMGB1, SH2D1B, HSPH1, TBX21, AKAP12, EIF5A, STXBP6, TTLL11, PIGQ, TACC1, NECTIN1, CCDC136, CAVIN1, TPSB2, CYFIP2, TUBB, ESCO2, CDCA7, MTSS1, FBXO5, GYPC, SLC14A1, BSDC1, TPSD1, NPDC1, CORO1A, SMURF2, LRRK1, CLCN4, RBPMS2, NPR3, ERC1, STXBP5, ARHGAP26, CD48, BHLHE40, FNBP1L, S1PR5, SMIM10, S100Z, HERPUD1, ANKRD12, ABCC3, CIITA, TACC3, YARS2, UTP20, PYCARD, FKBP11, CYYR1, BOLA3, GPR174, MPIG6B, KLRF1, CENPF, STAB1, NFIA, NCF2, MAP1A, HES6, SLC16A3, BCL2, ARHGEF10L, WRN, CHST2, TSPAN13, TMSB4X, TYROBP, DYNC1I1, ELANE, CCDC154, CLMN, INPP4B, ANKLE1, DSTYK, CD82, NCF1, FCER1A, ST8SIA6, CKAP4, RBBP8, CPVL, LSP1, SLC22A16, DTL, SLC4A7, DNAJC11, TNFSF10, CYBB, CD3G, SH3BGRL3, AP4E1, NBEA, SLAMF6, ZNF793, ATR, GSTP1, CDC42EP4, ATP7B, PRR11, ERMAP, TAGLN, MCM3, CTDSPL, GFI1B, TANGO2, SAMHD1, IL4R, BLNK, POU6F1, ST3GAL5, CEP192, RRP15, SIRPB1, NME4, ZFP36L2, GATA3, SFTPD, FAM181B, VNN2, RNASE3, RAB30, SYNGR1, TBXA2R, NAT10, NKAIN2, APOC1, HLTF, RAB11FIP1, CD1C, AFG3L2, CAST, PAK1, MYL4, NLRP1, CENPE, KCNH2, GATA1, WDFY2, NIPSNAP2, PATJ, AMMECR1, AZU1, SLC43A1, ERLEC1, CPA3, ASPM, DERL3, CD74, PRKCE, NIBAN3, BEX3, PARP9, SELL, DAB2, RAB32, EGFL7, RNF19A, PARPBP, MCTP1, CDC25A, ERCC6L, SIK3, VIM, CITED2, MX2, RASSF4, PBK, TNFRSF8, AKAP13, MCM4, ARL4C, BAZ2B, TRAK2, ARID2, DUSP10, HDC, CLASP2, DNAAF9, ACHE, FTH1, C1QTNF4, HLF, HOXA5, PLXNC1, OAS3, CASP1, PAICS, HMOX1, UBE2E2, FGD6, HEATR5A, FOS, NPC1, SDF2L1, AUTS2, GRN, POLE2, BOP1, ADGRE1, ALAS2, RXFP1, CLMB, GSTO2, DUSP5, HGF, BCL2A1, DNAJA4, COCH, GZMH, FABP5, CDCA4, BICC1, SERPINF1, SERPINB8, ADGRE2, SLC2A3, S1PR1, CXCL8, CTNNAL1, DDAH2, RAB37, CCNB2, ING1, CCL23, WNT5B, SPIB, UST, CCL3L1, CCDC146, MS4A1, ENTPD5, LPCAT3, KLF5, PRKD3, IRS2, PSMB9, HDAC9, HMGN5, RHEX, AIG1, HPS4, PECAM1, SIDT1, GTSE1, IRF7, BCL6, DDX60, HMMR, KIF15, ATP1B1, LXN, MGST3, LRRC25, IRF8, CD180, DLGAP5, GPHN, JUNB, GPATCH4, CDCA5, DHX33, CHAF1A, HSP90AA1, ZBTB20, LILRB2, LGALS1, TASL, DDX10, LTBP1, SH3RF1, CTCF, UTY, CDCA2, SLC22A4, FARP2, PTH2R, CSF1, FLI1, TYW1, SERPINB6, GIMAP7, LITAF, CSF3R, KIF20A, TFRC, MAGED1, ELOVL6, PRKAR2B, SLC44A1, UACA, SLC45A3, FCHSD2, EPB42, ABCB4, CLEC11A, DOCK10, KREMEN1, RAB31, SMOX, GBP5, KIF7, LRMDA, CEBPE, TPX2, AFG1L, AKAP19, TMEM71, PIM1, RPGR, CEBPD, PSAP, JAK3, BAALC, SMC4, MARCKS, MTURN, ARL6IP1, TSPAN17, EHD2, TMOD3, GCSAML, DMTN, PPOX, WDR49, PRXL2A, TESPA1, MIMS2, CPXM1, POU2F1, EPN2, GNAL, SLBP, MRPL35, ZCCHC7, TMEM141, PLK4, SUPT16H, ARAP2, FAM13A, PRKDC, SLC8A1, SLC9A9, PLEKHA1, USP32, SLC31A1, AMPD3, SFMBT2, TMEM268, KIF14, CARD11, SERPINA1, ETV6, PRKCD, TMEM14B, TEC, SNX18, ATM, NOCT, SNED1, CD2, ANKH, ZNF714, PTP4A3, PLK1, NDC80, SH3KBP1, FNDC3B, CCDC120, PDE3B, DHX57, ARHGEF12, BACH2, CDKN3, RHOC, CELF2, ATF7IP2, CD59, FCER2, MYC, UGT3A2, CASP5, EIF3A, RAD51B, CALR, KBTBD11, FYB1, AURKB, CDKN2D, KIAA0319L, FANCC, DNAH14, RNASE2, CCDC34, PTMS, SHPRH, SPINK2, ARAP1, LYPD2, SLC15A3, CCDC171, FAM107B, SCLT1, RHOB, BCAP29, TLR2, FMN1, ABCB10, SLC11A1, AGBL2, CCL5, MAPK8, BIRC3, H3-5, RRM1, SYNE2, SLC4A1, NRF1, TMEM273, GYPB, HAUS3, FUT1, DBN1, PTGS2, NEDD4L, TRIB2, S100A6, SP140, CHORDC1, MON1B, ADGRL1, XKR6, NFKBIZ, STXBP1, SPI1, ALAD, BST1, H2AC6, GRAMD1B, IRAK3, TUBA4A, EREG, PRR5L, RETN, NRP1, NCAPH, PITPNC1, HSBP1L1, MYCN, CD86, SV2A, ACER3, MS4A6A, ATP6V1D, TMCC2, PPM1K, NR4A3, KIF4A, HPGDS, DBI, SERPINI2, DAPP1, IL17RA, ZNF843, DPP4, CD34, BANK1, PELI1, TTC27, TXNIP, HPGD, DHFR, LUZP1, RTKN2, EMB, RGS1, PLEKHA5, FCRL1, ZFAT, KNL1, EVI5, RBM38, IL1B, PIBF1, MED1, NFAT5, MCM7, CDH2, SPTA1, NBL1, RECK, CAPRIN2, LTB, CLEC12A, MYBL1, GALNT6, FAF1, CBX2, RIPOR2, ARHGAP25, OAT, SEC24D, LILRA5, CMTM7, FREM1, L3MBTL4, MINPP1, ZNF703, P2RX5, PLIN2, KAT2B, KIF18B, ESF1, JUN, POLA1, FCGR3A, CTTN, KPNA2, ATP5IF1, CD109, MS4A2, IL3RA, GUF1, GZMB, CLNK, CCT6A, GALNT3, RCL1, CD163, GAS2L1, WARS1, VSIR, SDK2, TNFRSF13C, CD24, AOAH, FKBP4, LYZ, EVI2A, XRCC2, HDAC7, RPS6KA5, RAD23A, MS4A3, SGK3, MYH10, JAZF1, ITGA9, SLC36A4, NAAA, GALNT14, RBM47, PRKG2, ANXA1, FTCDNL1, SRGN, SMIM24, GPR155, ITGAL, FGR, UNC119, GNG7, NMU, TUBA1B, GRTP1, TGS1, LIMCH1, FGD5, CD83, GNLY, RRBP1, LPCAT2, ATP2B1, CD93, PKN2, RNASE6, NUF2, DUSP1, UBE2H, PRKCA, BAHCC1, TTLL7, CA1, RIN2, CDC25B, S1PR2, CFP, SLC26A2, RAP1GAP2, NCOR2, SPARC, IFI6, SLC7A7, DIAPH3, LDLRAD4, UTRN, SREBF1, SLC12A6, LCORL, ATP13A3, RBP7, IL31RA, IFT88, BCL2L11, CD53, CSE1L, FAXDC2, EXOC4, KLRD1, ZBTB7A, SLIRP, MFSD2B, AKT3, PKLR, LYN, TMEM176A, FADS2, NBPF10, EIF5B, BUB3, KLF1, MNS1, CKS2, RNF149, DPPA4, HOXA7, NFIX, ENG, CLECL1, FAM89A, CARNS1, SLC43A2, CCNE2, PDLIM1, AFF3, RUNX2, NKG7, TTLL12, PILRA, NOC3L, FEN1, ITGA6, BEX1, ZC2HC1A, ZNF487, SLC2A5, GZMA, ADAMTS10, BDP1, EHBP1, RYR3, TMTC2, HMBS, CD300A, ZMAT1, CNIH3, KIFC1, ARID3A, MSH2, ZSCAN30, ASH1L, JARID2, TMSB10, H2BC15, LBH, EVI2B, PLD4, CAV2, VWA8, CST3, BUB1B, NFIB, NXPE3, MACC1, CCL4, HACE1, GOLGA8M, CLEC4E, RHCE, TNFAIP3, CCP110, CSF2RB, POP1, HBM, CLEC2B, GALK1, DDX1, SLC25A21, CD84, HNRNPAB, MTMR8, SMYD3, SMIM3, TAFA2, CDK6, RGCC, BTG1, CCR2, ISG15, FCRL5, PPME1, ADCY9, SOD1, ADAP2, HSP90B1, RHOH, DNM3, SIPA1L1, FCAR, MCEMP1, SEMA7A, IFIT2, ANGPT1, AGFG2, ZFP36L1, NUCLEOLIN, ARID5B, MMP17, ZNF503, BORA, NPTX2, SLC40A1, ABLIM1, SERPINB9, ALOX5AP, BTN3A1, IL7R, OSBP2, SOX6, IER3, OBSL1, PDE4B, ADGRG6, PARS2, SLC25A37, CAVIN2, ADGRL2, MMRN1, CTSG, PHACTR2, TCF4, ZNF35, PTGDR2, RUNX3, TNS1, NEXN, IGLL1, PKD2, TFR2, ROBO4, PTPRE, CDCP1, LAS1L, EGR1, TLDC2, BTBD9, BRIP1, DOP1A, FGD2, MTHFR, MFHAS1, LCA5, NAALADL2, NTSR1, CCDC18, UGCG, PLAUR, ZNF394, SELENBP1, H1-0, TPTE, ATP1B2, FCGR3B, MYOM2, PLCB4, CD79A, MANF, HELLS, HBEGF, TCAF1, SOCS2, DYNC1LI2, ADRA2A, AXL, HIP1, IPO11, B3GALNT1, CTC1, ADGRE5, ZNF251, RHAG, MYEF2, WAS, CDYL, SYN3, GMPR, GIPC3, S100A4, PTGER4, ITGAM, TSPAN5, FRMD4B, TYMS, C3orf80, SLC25A39, FRY, PCNX1, SGMS2, CD4, DKC1, KMO, MAP3K2, TPSAB1, SECTM1, TLR4, ID2, KIF23, RANBP10, SLC38A1, PTTG1, TNF, NCEH1, FOSL2, MYOF, STRADB, TGFBR3, EOMES, MTMR11, APOL6, LCP1, JAKMIP2, COTL1, MEF2C, CDKL1, LPAR6, CTSS, PKHD1L1, ABCA2, HOXB3, ZEB1, F2R, CDK15, TXNDC12, ZNF737, TBC1D32, MPEG1, ENO1, CBLB, C19orf38, TRAT1, NLRP12, GAD1, AIF1L, S100A8, ZNF75D, DBF4, PTPN13, ANK1, TPM4, BACH1, SERPINB1, PPT2, FOSB, CALN1, STAG1, KIF18A, NR4A2, LDLR, ZNF644, NINJ1, RFESD, DYSF, FAM114A2, CARM1, ERG, KCNE1, IL6R, MYH11, ST6GAL2, MELTF, ANXA5, ARHGAP6, SRPK1, TEX14, MCL1, NUSAP1, TUBB4B, BLVRB, MMP28, RORA, TNFAIP2, DPYD, PPFIBP2, ARHGAP11A, HK3, WWOX, ITGAX, BIN2, SH2D1A, FYN, APPL1, ITPRIPL2, SLC43A3, DDIT4, MYO5C, NEK2, CEP350, AKAP9, PHACTR1, DLC1, DENND3, ATAD5, F13A1, CKAP2, EBF1, PIK3R5, GSTM5, CAPG, ZWINT, P2RY10, ACTG1, FOXRED2, NEURL1B, CLSPN, DNTT, ARL15, CNTLN, APOBR, CFD, ZNF37A, SBF2, PLXND1, SPC24, CCL3, TRIB1, IFT56, GPRIN3, HVCN1, AFF2, CLCN3, MAL, HBA1, AKR1C3, ANGPT2, ACSBG1, APP, SEMA3C, RNF213, KDSR, EPCAM, LOXL3, ZNF432, TGFBR2, CREB5, PMAIP1, MIB1, TEX9, IKZF2, TSPOAP1, ACTN1, OLR1, MACIR, NADK2, TNPO2, PRKCB, PMP22, CKAP5, MICAL1, CTNND1, RRP12, SMC2, SCML4, SPON2, SMIM1, ADA, HJURP, ITM2A, DACH1, CDC42BPA, LCLAT1, HBA2, MGST1, OSCAR, SEC22A, KANK2, CD37, H1-5, PCLAF, SLC37A4, PCDH9, OTUD1, GFUS, CD69, FOXM1, SLC31A2, CPOX, PLD1, TK1, NCAPD2, KCNK17, ABHD5, GADD45B, PTPRC, OPTN, TCF7, DCAF11, FOXJ1, LILRA6, CD302, MCM5, CAMK2D, RIPOR1, CCDC62, TBC1D23, LAIR1, SAMD3, SERPING1, QPCT, SGO2, GLRX, KIAA1958, FGD4, MND1, ZDHHC24, FAM178B, GIMAP1, MDFIC, TSC22D3, PCNA, PALD1, CIB2, PPP1R17, ETS1, CD6, MCM10, CCNE1, KHDRBS2, NTF3, RNF152, DDI2, RGS2, GSN, NUP54, ARSK, CES1, C9orf40, PLCL2, SGO1, SPOCK2, NMNAT3, ARHGAP10, SUPT3H, TNFSF13B, SEL1L3, CEP128, PTRH2, CD300LF, PLA2G12A, NCAPG, TPGS2, SIRT5, NECAB1, CYTH4, TIMP3, PBX1, VDR, ZNF577, MAP2K5, ANKRD44, LGALS3, GLIPR1, CACNB1, PID1, TMEM154, VAV3, PLS3, CACNB2, IL32, CSF1R, TFDP1, ORAI2, FSCN1, SPAG5, TENT5A, CD300LB, BRAF, MYO1F, CDC6, GABPB2, SIGLEC12, IL4I1, SLFN12L, CLEC9A, MBD5, CD72, ATF5, KEL, TESC, HDGF, CCNB1, RNF182, ARL6, FGL2, XYLT1, PTPN4, HYAL3, CASP8AP2, TMEM176B, CX3CR1, HCST, FANCD2, EVL, MED12L, OTULINL, IER2, ST3GAL2, AEN, PDE4D, DHRS13, SEMA4A, NAA25, VCL, TOP2A, PYHIN1, PIK3IP1, SETD2, DEPDC1, SLC38A5, ELMO1, CRACD, SLAMF1, APOBEC3A, GAB2, CDH1, C1orf21, TNRC6B, CD14, EXO1, KLF12, KIAA0825, FNBP1, CDKN1A, URB1, LRRK2, CDKAL1, P2RY13, HOOK1, EMCN, LILRB1, PRLR, NOG, ARMH1, DIAPH2, UCHL1, FXN, LMF1, NLRC4, RCSD1, DMXL2, SNCA, LY86, TNFRSF1B, EIF2AK1, CD7, FCER1G, GCSAM, ZFAND3, ARHGAP24, ZNF160, FHL2, ITFG1, ABI3, SPC25, ADIPOR2, GAPT, TBC1D9, CDC20, BCL11B, HBB, ATP8B4, CLTC, SPRED1, CD160, CCDC112, GTF2H3, ISOC2, PLOD2, SGPP1, ZNF600, CEP126, APEX2, CKAP2L, TTK, TRIM22, PRSS57, CENPP, SLC16A9, CTSE, FUT4, SLC35D4, SIPA1L3, TUBB6, ITGB1, NAV3, RAD51AP1, NAP1L3, FCMR, GNGT2, FBXO7, GPBAR1, CFH, LPGAT1, GNL3, PAK1IP1, ZMYND8, DOCK1, CTSH, ZDHHC14, ZNF155, PIK3CD, SCAPER, ALDH2, ALOX5, ADD2, COMMD10, ARHGAP31, SPTBN1, SLA, KLF6, S100A11, UBE2C, CPEB4, BUB1, PA2G4, CAMK1D, MMP2, CXCR4, MAML3, CD79B, WDFY4, GOLGA4, TUBA1A, THUMPD2, CRISPLD2, TUBB2A, CDH23, LILRB4, RCAN3, RGS18, FBXL20, THADA, BICD1, C12orf75, ITGB7, HCK, ADAM28, PRKG1, MAP7, ANKRD28, SPTB, TXK, SRI, ABCB1, ZBTB16, SKA3, KLRC1, FCN1, KIFAP3, DEPTOR, CCDC14, TAP1, RNASET2, STAT5A, LMO4, LILRB3, PUM3, GUCY1B1, MMS22L, SLC48A1, ITPR1, DGKE, ALDH1A1, RNLS, ZYX, IRF1, DTYMK, BIRC5, CXCL3, PAG1, PLEK, C1QA, GP1BA, EIF1AY, CDC27, GDF11, PELI2, VPREB1, KLF4, PPFIBP1, LRRCC1, CCDC175, NAMPT, LGALS2, VAT1, RRM2, ZFP36, MZB1, CASP3, LFNG, SEC14L4, ENTPD1, ZNF850, PHGDH, AIF1, CD68, CPED1, GYPE, NFKBIA, DYRK3, ACAD10, IL1RAP, DHX29, NREP, UBE2S, RAB29, HAUS6, UBASH3B, PIP5K1B, MKI67, KYNU, CENPU, KCNMB4, SLC2A6, VAV1, ALDH7A1, IL12RB2, INVS, TMTC1, GLRX5, MEGF9, MILR1, MS4A14, P2RY2, ST6GALNAC4, ANKRD33B, ISYNA1, TPM1, ZNF711, MXI1, DUSP2, FPR1, DZANK1, STAR, UBE3D, SLC24A3, STIM2, MFGE8, SLX4IP, GBP4, GBE1, NEDD9, CLU, SPATS2L, KCNE5, NINJ2, ZNF585A, BAG3, TROAP, HAGH, SCMH1, HEBP1, CLEC10A, SPAG6, APOBEC3C, PKP4, H2BC5, ZNF804A, POLD3, ZNF573, DENND4A, RALGPS2, RHD, PLAC8, CPLANE1, CYRIB, PAWR, GCLM, HOPX, PARP8, CLEC4A, WDR43, KIAA0753, POLM, ANKRD18A, PRKAR1B, TRABD2A, ANXA2, PBRM1, RFX8, SLC6A8, MAN1A1, TNFSF4, SLC18A2, KCNK6, PPP1R9A, MLF1, ICA1, CCDC85B, ARHGAP15, ORC1, FBXW7, ZHX3, ENPP3, KLRB1, TCL1A, LONRF1, CR1L, ID1, UNG, GCH1, ARV1, RHOQ, METTL2A, TSPAN2, DOCK2, FCGR2A, PPARA, ADM, H4C3, HEXIM1, ITM2C, HSPD1, MPO, MCAT, LGALS3BP, DPYSL3, NRG4, CNRIP1, AP1S2, CYP1B1, TMEM14C, UBAC1, SLFN13, CDCA8, TLCD5, TYMP, HRH2, HP, GATA2, IL2RB, CDA, PRDX2, HBD, AHSP, HACD3, NET1, OSBPL1A, IQCB1, MEIS1, SLAMF7, SNX22, DUSP4, ZNF69, PDZK1IP1, KCNQ5, SLC29A1, WDR76, PLBD1, TUBA1C, KNSTRN, CPNE2, FECH, SUCNR1, PRKCH, CD3E, CEACAM1, MSI2, TIMP2, C19orf18, TGFBI, SERPINB10, CENPV, MAML2, S100A9, SLC22A15, S100A10, CXCL16, GBP1, COL24A1, B3GAT3, CDCA3, PGRMC2, FBN1, IGSF6, SMIM14, STOM, CISD2, PIF1, CST7, PEX11G, RHOBTB3, ACSM3, LRBA, CCNF, CD226, CLDN10, PGBD2, JAML, GPR173, MRPL2, ECT2, MELK, JPT1, FHIT, LST1, SIGLEC10, REXO2, DUSP6, NCS1, LEPR, TRERF1, SLC2A1, TRAF3IP2, TLCD4, RFLNB, PKMYT1, LINGO2, CD200, CENPB, SPDL1, GYPA, SYNE1, PADI4, PLXDC2, ANLN, CDC16, ATG7, CYBA, S100A12, WDR54, PRTN3, IFITM2, CENPA

Column: NIHMS2113445-supplement-8.xlsx-Table_S11_Cross_Species-Unnamed_1
Genes (1889): AHNAK, KIF7, CLSPN, P2RX3, VNN1, PRDM16, PHGDH, N4BP2, FBXO27, VOPP1, MARVELD2, RAG2, LILRB2, WDR7, TMPRSS9, LRRD1, SCARB2, CLPB, AXL, MTSS1, SLFN5, CCNB1, ZBTB46, GALNT6, MST1, FCER2, ANKFN1, GZMK, SMC1B, EPB42, ADAMTS13, MGST1, RAP1GAP2, PRG3, CALM2, TTK, SPEF2, MBOAT2, PLAU, CD28, PCLAF, BTBD9, P3H4, STXBP5, CXCL3, VNN2, ANXA1, SLC5A3, P3H2, SLC2A10, TPGS2, IRX1, ATF3, AMZ1, ACTG1, CD34, BTG1, PTGS2, NLGN3, SIGMAR1, CX3CR1, NPB, PRSS57, F2RL2, TENT5A, SLC38A5, CXCR6, MASP2, NLN, UROD, ENPP1, SNAI3, OAT, PRR33, GNG3, SLC7A2, TNFRSF13B, SPAG4, TNFSF13B, SELL, CDK2, CAST, SPP1, UACA, MCM2, FREY1, ZNF354B, NAPEPLD, WFIKKN1, IQGAP3, CEBPD, ITGB8, BACE2, TMSB4X, SPC24, NEXN, CPOX, SPACA1, TMEM62, LGALS3, SLAMF1, SGK1, RAB44, ARHGAP10, CATSPERG, PLA2G12A, SRSF12, CILP2, TRIM47, BTG2, KNL1, SESN1, SV2A, HSF2BP, EIF4ENIF1, NR1I3, GPR161, C19orf44, KEL, CAPNS2, TRIM3, C1RL, NAT2, PIK3IP1, ECT2L, MET, YBX2, FCRLA, LTBP4, MME, TBC1D9, ATAD5, KMT2C, PABPN1L, TRIM9, CENPP, ARMCX2, ZNF35, GP1BA, MAPK8, TGFBI, PLK1, ZG16, STK33, RPGR, SNED1, NAALADL2, SMPD3, CD300E, NPTX2, DRC9, OBSCN, YPEL4, CD3G, CD83, HSD17B14, BLK, CLEC9A, GDPD1, PTTG1, DHRS3, FHIT, MTMR7, HRH2, PLEKHG6, TRIM21, NANOS1, POU2AF3, RLF, ZNF33B, TRIB2, ITK, RBM47, ZNF573, HOXB6, RTN4RL1, SLC22A4, PCOLCE, ZNF804A, FN3K, GDF9, ERMAP, SLC15A3, CCDC141, RHOH, CLEC4A, PTGER2, SHROOM1, PHACTR2, RALGPS2, SELENOP, KCTD12, IRF7, ITGAM, GATA1, RGCC, P2RX6, KDSR, CD6, CNN3, TEK, OLFM1, SEMA3D, BBS10, ARHGAP6, CTC1, SLAMF7, GNLY, ZNF629, NUDT12, NLRC4, IRF4, CDCA4, SPATA17, NET1, CXADR, PRR11, ZFAT, FRMD6, SLC5A11, KLHDC9, KIF15, NKPD1, OOSP1, CDH9, MAP4K3, RRM1, PDF, RAP1B, PNMA6A, KLRB1, CLEC7A, SULF2, RECK, KCNH2, SETBP1, SLC8A1, CFD, GUCY1B1, PLK4, NRARP, ZBTB47, UBE2S, ANKRD27, CEBPE, HOXA6, CENPE, COL20A1, SUCNR1, GFI1B, SLC14A1, NUCB2, H2AZ1, BOK, ZFYVE9, CDKN3, SLC49A3, NKG7, CEP162, LRRN3, LILRB1, PBK, BMAL2, ASTL, CCDC154, CD3E, ACER1, SAPCD2, VASH1, BEX1, UBE2C, GZMB, CDC6, KLRD1, ADAMTS14, ZMAT1, EHD3, TRIM6, IL12RB2, SHISA7, INKA2, RPL22L1, SPON1, DAB2, TNFRSF13C, SLC18A2, CNRIP1, RPS6KA2, CITED2, MAML2, ESR1, CA2, SCIN, SH3GL3, LMNA, S100A4, HBD, CENPA, MYADML2, TSEN2, SH3PXD2A, RAB30, HTR2B, FAAH, MMP11, P2RY14, KCTD21, ZNF155, STAC3, RHAG, AKR1C3, CEP85L, TFR2, SLC2A5, NR3C2, SYTL4, BICC1, CYP4B1, APLN, ITFG1, EPDR1, SNIP1, LYPLAL1, NASP, LRG1, ALPK2, HSPD1, TGFB1I1, C17orf58, CD74, LRRK2, FBXO7, TPBG, ZNF93, RYR3, ULK4, ZNF341, TASL, RHEX, REC114, PODXL, CD226, METAP2, KCTD3, RAB27B, PBX1, CCDC152, PARS2, CHST10, FGR, PCDH9, GTSE1, ZNF829, CCR5, TPX2, LCA5, IKBKE, QRFP, CXCL2, PYCR1, SCML4, AOAH, CCNE1, CHST2, ADAM8, SMIM1, IER3, PKMYT1, IL20RB, PLS1, RHPN1, THADA, CPM, JADE1, SLC38A6, SMIM24, ANKEF1, RAPGEFL1, CCL3, PATL2, ME1, CCL19, G3BP1, HMGB2, KBTBD12, IL3RA, EFEMP2, NFKBIA, UNG, KHDRBS2, SLC17A9, CDKN1C, RASL11A, LCORL, OR6Y1, ATP8B4, PLA2G4C, STX19, EPB41L5, GINS2, TSPO2, STX2, SBF2, FCER1A, DEPDC1, DPP7, PLPP7, CLEC12A, CENPK, H4C3, COMMD10, ATP1B2, TRIM17, CLDN4, TG, CKS1B, CAPN10, TMOD1, SGK3, CCL5, MARCKSL1, RANBP3L, CLU, CSRNP2, ANK1, PXK, ATP5IF1, NOL4L, PDZD8, ERI2, RRBP1, CLHC1, WBP4, OAS2, CLMB, AP3M2, CDT1, HMGN2, CCDC9B, GYPE, NEURL1, MS4A3, ZBTB43, SUCLG2, S100G, SPNS3, STRIP2, INTU, MEF2C, RNF14, F13A1, TXNDC5, FYB1, SMYD3, C21orf58, CXCR3, FECH, PKLR, SLC16A7, EGFL8, ARHGAP28, SYT14, TUBGCP6, GLI1, DNAJB5, PHF11, API5, MYCBPAP, SPIB, SNTA1, FOSL1, PRKG1, CPVL, SPATA1, INSRR, TNFSF10, DDX60, TTLL11, JUN, DES, FAM178B, DLGAP5, RIN2, SDR42E1, SRGN, HBA1, NPW, CD200, CAPN5, LY86, EDEM1, CALCRL, AGRP, PRKAB1, MZB1, CYTH3, KCTD11, DDX28, AQP1, SSX2IP, CLEC10A, CTPS1, ZDHHC13, PRKN, AQP9, CXCL8, CDK1, GPAT2, MLX, SELPLG, NPHP4, DYNC2I2, SPC25, HIF1AN, GSG1, PDS5B, PCNA, PLIN2, GRIK4, MGST2, CLIC2, IL18RAP, TXNIP, IL7R, CATSPERD, G0S2, ITSN1, MLF1, ELANE, HIPK2, WNT5B, MB21D2, ZFP41, LRP5, AREG, DRC10, SGO1, HSBP1L1, DGAT1, MYOM2, KBTBD6, TUBA1C, ADGRG3, CCDC181, WWP2, TXNDC16, POLQ, IRF8, CDCA8, CHFR, MTHFD1, WDPCP, KLF12, TP53INP1, TEX22, CFP, MDK, STPG2, SLC11A1, HMOX1, CCR1, P4HB, GPD1, GPR155, TMEM204, MYO9B, SBSPON, DUSP6, HLF, ZBTB32, ARHGEF10L, KCNAB3, TYROBP, GPR173, FOXM1, FCER1G, RASGRP3, TRIM5, DERL3, CARD16, BAIAP2L1, CNR2, PRKG2, SORL1, CACNA1E, TBL1XR1, MS4A6A, DIAPH3, STIL, CDKN2C, VCAN, MPC2, TUBD1, SPAG6, HOXA7, HNRNPAB, DNM3, GRK5, HEMGN, EIF5B, GIPC3, IER5, CATSPERH, CDC25A, C8orf76, PAPSS2, B4GALNT2, EVPL, APAF1, AURKA, MYC, P2RY10, MKRN3, DCAF11, HYKK, ARG1, SLFN13, RAD18, FCRL1, HSPH1, ARID5B, TMEM150A, FEZ1, DOCK10, DYRK3, NDC80, STK39, UCKL1, ITGB2, DHTKD1, THBS1, DHX58, BRCA1, FXYD4, VAT1, RAB11FIP1, TBX6, CD4, ZFP36, CCDC106, ASB4, JUNB, AAR2, TFDP1, FGFBP2, GNRH1, METTL24, KDR, CHRNE, ABCC4, HSDL1, THNSL2, CENPL, BSPRY, NEO1, TMEM86A, ABCB1, CTSE, CARMIL3, CLCN4, ZNF200, RFC3, GPRIN3, CLDN15, DPF3, TESC, TLCD4, GPT2, AP1G2, FEN1, FITM1, EOMES, PLCXD1, DPEP3, GBP1, DUSP4, C7orf57, SCN3B, CYSTM1, PRAG1, RNASEH1, PPP1R15A, CD79A, PLA2G1B, CD86, P2RY1, HTRA3, FZD6, IFT22, STPG1, CD52, SLC29A3, CEP126, CPPED1, PLN, LPAR6, BLNK, TMCO6, STOM, ZSCAN16, TNFRSF25, KNSTRN, CENPF, LIG4, NPAT, HVCN1, CRIP2, CCR9, TRPV4, CCNA2, SPAG8, EPCAM, AP4E1, LRRC46, STKLD1, FGF16, ZNF385C, NFIA, FCGR3B, GFOD2, HSPA5, FCMR, NAPB, S1PR5, LTBP1, XKR6, MYPOP, SPINK2, LRGUK, NPAS1, CCDC112, ITGAX, TREM2, SPTB, RAB39B, CSTA, GTF2E1, DOCK6, ICAM4, CCT6B, ACBD7, NFAM1, SLC33A2, IL13RA1, KLF4, KIF20B, SLAMF8, SLC44A1, ZBTB3, ATP7A, ZNF233, SLC2A3, ABAT, PDZK1IP1, B4GALT2, FAS, GZMM, CD82, ERLEC1, PLXNA3, PIF1, CLEC11A, BORA, SPATS2L, KCNJ5, GNG7, ASPRV1, SPON2, VEGFA, TEKTIP1, DUSP18, MT1G, ZNF383, KIAA0825, EGR1, PRKCD, IL6ST, ATP2A1, XYLB, TFEB, ZNF77, HES5, IFI44L, MAP1A, RUNX2, SLC37A3, PRAM1, AHSP, TMPRSS4, FAM107B, SLCO5A1, LIN9, SCLT1, CASKIN1, LTB, CAVIN1, SLC4A1, KLF6, FAM89A, CRYBG2, UBE3D, DPP4, PAK3, WDR25, KIF23, PANK1, PLXNC1, C11orf96, MS4A2, SEPSECS, BTNL9, ST6GALNAC5, PHKA1, GALNT2, APOE, SMIM13, ID2, UBXN11, HSPB9, CDC45, CLEC14A, CARD6, FKBP14, SLC26A8, SLC9A9, CPN1, PARP11, SIK3, KIF14, GPR31, S100A8, SNX22, CDON, YBX1, HIP1, CTH, RUNDC3B, GLYCTK, JCHAIN, AGER, COL23A1, PTCH1, CCDC138, ST6GAL1, ALAS1, NPR2, AFG2B, TTLL12, FAM13A, ARSG, PHKB, TST, XRN1, SERPINB1, PCLO, GPAT3, COL19A1, RNF39, SLC14A2, VLDLR, RAB40C, ACSM3, SATB1, DNA2, ANLN, STRADB, THSD1, SERPINH1, ZNF385A, ITGA2B, RUFY4, CNIH2, CXCL10, MTHFR, PBX3, TSPAN5, MGLL, PFN2, GM2A, NOLC1, CACFD1, SPINT1, NCF1, NCALD, TXNDC11, KBTBD8, AEBP1, CPED1, C20orf96, ESCO2, HSF1, PER2, SMC4, HS3ST1, RNF43, RETN, OR3A2, CLCN5, CAB39L, RAG1, HBA2, DHX35, RBBP8, ASIP, LAT2, IFIT1B, FRMD4B, TMSB15A, MCOLN1, PRRG4, BMERB1, SKA3, CDH24, TCAF1, UBASH3A, TFRC, PRR5, MAP1LC3B2, PFKFB1, CD69, ADAMTS10, PRKCH, TAS1R1, SELENBP1, TIGIT, CEP290, FABP5, SLC25A37, SOS2, SAT1, MANEAL, LMCD1, PIGQ, TGFBR2, VAC14, BRDT, MANF, MTMR11, STX1A, ZFP3, ANGPT1, KCNJ15, TCF7, WDR54, ZNF287, FUT7, HCST, PTPRN, CDCA2, AFF3, KLF1, AKAP12, CRISP2, BAIAP2L2, CAT, CFH, SLC24A3, ITM2A, CITED4, CCDC78, OSM, IFI44, HCK, FPR1, ATP8A2, PTGES3L, TCEAL5, ALDH1A1, SLC29A1, CAPRIN2, MAN1A1, CD276, PRPF4, FGF11, MPPED2, EME1, CENPV, SHMT2, KCNQ5, CLMN, FCGR3A, NELL2, LDB2, GALK2, MINPP1, OIP5, LMLN, STIM2, ZBTB26, KANK2, CCNB2, TLR3, DDI2, TPPP, CFAP210, C1orf159, SLC4A4, TMEM144, PERP, CGREF1, CDK19, ANKRD61, ARL4C, ZFP82, SLC25A21, L3HYPDH, SLC7A7, GIMAP4, MCOLN3, PHF6, SLC10A1, SOCS3, CCDC146, HPGDS, CHRM3, TOX, CD2, PODXL2, CEP152, MPP4, SMC2, ITGAL, ATP7B, ARHGAP11A, ZFP2, TMEM185B, FICD, OCLN, IL2RB, NFE2L2, C17orf100, ARAP1, MS4A1, IL22RA2, TAF4B, MICU1, TEX54, DHCR7, CA1, GPX2, PRC1, SLC52A3, BRI3BP, FCRL5, MTMR2, ANKRD12, CBLL1, FSCN1, HDAC9, CDC42EP4, CAV2, FAM171A1, IL4I1, UBE2T, LACTBL1, ADGRF3, CDC42BPG, XRCC2, ZMYND8, RORA, CPXM1, ADAMTS7, ETS1, SPATA32, ZNF34, ARHGEF39, MEFV, DORIP1, PRADC1, TNFAIP2, ADRA2A, PHLPP1, CSF2RB, ZNF174, DNAJA4, CXCR4, GDF11, COX7A1, CSF1R, OVGP1, PSMD5, IGSF6, ENDOD1, C1orf162, BUB3, PRRT2, LYST, OAS3, CD8A, ITGA9, SLC71A2, VASH2, STAMBPL1, CDKL1, CD22, PRRT3, PLS3, HACD3, MAP3K21, MAML3, CASP3, THEM6, ODAD2, MOK, CAMK2N1, ZNF467, STMN1, CD93, BACH2, IGLL1, IL1B, C2, KCNS1, NCAPG, XBP1, PDIA4, MBOAT4, CUBN, NUF2, ARFIP1, DMTN, SDF2L1, HSP90AA1, BCL2L14, ADGRE5, CEBPA, BAP1, FAAH2, CCL4L2, CD96, SSTR2, TMEM278, KCNK6, TSPAN12, CDC42EP5, ARSB, NOXRED1, RGS18, TSNAXIP1, NEGR1, CPA3, SEH1L, SIPA1L2, APOBEC3C, CEP55, PLPPR3, IFT81, KANTR, ZNF385D, CBS, CALN1, ASPM, INVS, NOD2, CLNK, OTUD7B, SMIM10, SAMHD1, CTSS, SLC16A10, TUBA8, BCL2, SERPINA1, RAB31, COTL1, STAB1, CNP, PYGB, NUP88, TNFAIP3, CES2, ASF1B, NEIL3, FOLH1, YJEFN3, S100A11, ABCG1, COL5A1, TEX14, CD79B, PKIA, FAM111B, ZNF605, ANXA2, ZNF449, NINJ2, CSE1L, PARP8, CACNA1F, RAB32, NKAIN2, SEMA3C, SLC25A15, TYW1B, LHFPL6, C1GALT1C1, EVI5, PNLDC1, IFIT2, GUCY1A2, TNFAIP6, PLAC8, KIF11, VAV3, PNPO, MAFB, FBXL13, CACNA2D4, PSPN, ZSCAN29, THEMIS, SMAD5, FAM110D, REXO2, PRMT9, ALDH3B1, IL6R, ZBTB20, KIAA0513, CDCA5, AMIGO2, UCK1, TGFBR3, FTH1, MAL, CCDC73, STAU2, TIGD3, SHCBP1, PRKCZ, LMBR1, APOA1, CYBB, MIMS2, CD3D, TBXA2R, TSHZ3, PRDM2, BIK, SERPINB10, SERPINB8, TNNI2, BANP, DNTT, TRIP11, MYO1F, TMEM97, CCL4, BLVRB, TMCC2, PARP12, GADD45B, ARL6IP1, ADAMTS1, TPM4, PCBP4, PMFBP1, MYH10, GPR34, RAB11FIP4, SIGLEC15, CD24, PHF24, GATA2, ERCC6L, IL32, SYT3, TCTN1, HJURP, CD84, CCNF, FZD8, CIP2A, CCDC18, CHCHD10, NT5E, IL20RA, ITGA2, PRKAR2B, KIAA0232, PIGL, H1-0, TADA2B, ZFP92, FHOD1, POU2AF1, CCDC150, TMEM214, PYGM, DSE, CD7, ABCB4, SLIT1, KLHL32, VPREB3, SMTN, PPP1R9A, CRISPLD2, APOL6, CENPH, FNDC3B, ZSCAN18, ADA, SENP2, SPMIP7, FSD2, CDH1, SIMC1, TPST1, LYPD6B, SLCO2B1, BHLHE40, RFX8, ACTR3B, C9orf72, TMEM221, APOBEC2, C17orf67, RAB40B, CLEC12B, AMFR, IRS2, TMEM14B, PRTN3, USP51, TSGA10IP, CDK6, SLC40A1, CREB3L3, CDKN1A, FYB2, INSM1, PGRMC2, EXOC6B, MYL10, SHISAL2A, CKAP2, PLEKHA1, LHFPL2, LGALS1, KIF18A, BANK1, COL18A1, LRRTM2, RHD, RNPC3, SEMA4C, PPM1H, APOC1, ADAM2, PDGFD, SLC26A2, ACSS1, TNFSF4, LANCL3, GRIA3, PDE1B, GCNT7, NECAP2, DNMT1, PLIN4, ZFP36L1, MNDA, IER2, PARD6B, ID3, PLCB1, ABCA13, ALOX5, BEND7, CDC20, ILK, ZNF568, AVPR2, NEURL4, IDE, SLC7A8, ART1, SLC18A1, ARHGAP27, RGS2, MYO6, HMBS, MAPKBP1, PRSS50, BMP7, MCM3, MNS1, CCDC14, CST7, PLEKHH1, FRAT1, DHFR, TBC1D32, CKAP2L, TFB1M, MIS18BP1, CYP2R1, MELK, NCOR2, PPP1R3D, FBXO43, KIFC3, CCDC57, SGO2, GIMAP7, LCN12, FERMT1, IL17RA, PTMS, ANKRD28, ZNF23, OR4E2, MCM4, VSIR, IQSEC3, CALR, MS4A4A, LSP1, JAKMIP2, SPHK1, PPIL6, RAB39A, FHL2, MMS22L, FKBP11, RIOK3, ZKSCAN7, MAP2K5, TBX21, SACK1C, ALAD, MRTFB, EFCAB12, CEP70, GZMH, USP21, MITF, RHOB, OTULINL, MAPK13, CAMK4, XKRX, CD14, GLS2, HDHD3, CDC42BPA, CYP11A1, KLHL13, NEK2, ST3GAL5, DCAF17, ASB15, BSDC1, NEFH, PUS3, PJA1, MFSD2B, BTBD8, ZSCAN12, PTPRS, S100A6, CDCA3, DNAJB13, TAGLN, HSPA8, RBPMS2, FNDC11, SPPL2B, MEIS1, KLF2, SYCP2, GARIN1A, TUBB, VIM, MN1, NOP10, GPR183, GRAMD1C, TCL1A, LIME1, ZNF570, JPT1, LILRB4, POGLUT3, NECAB1, YIPF6, RAB26, NLRP10, TP53I11, PLPP5, IL7, S100A10, RSAD2, NUSAP1, GOLGA8B, ACP5, CATSPERZ, FMNL2, DTL, ST6GAL2, RNASE3, CDC14A, TMEM8B, LAT, TUBB4B, PLEKHG4B, ANO7, CHRDL1, TASP1, CCR7, KCNE5, ZNF182, ARL13B, CD48, RPL3L, CAVIN2, TMEM116, CCR2, MOSPD2, SERPINE1, GSTO2, IRF6, HBB, COX6A2, TMEM88, ADD2, RNASE6, TROAP, SYDE1, YEATS4, NCAPH, SLC10A4, BUB1, ITGB1, HEBP2, CCSER1, IRF5, H2AC6, LSMEM2, HSPB2, COX15, HOPX, HDAC7, DAB1, LYZ, NAA50, TMEM170B, TREM1, ST8SIA6, ODR4, NMU, RUBCNL, ID1, BIRC3, KLRC1, ZC2HC1C, HPN, PLAUR, TMEM267, IGFBP4, PDE4B, NEDD9, PTMA, UGT8, UCHL1, PAG1, SRC, GMNN, MGAT3, CRHBP, TMEM129, CD36, BLVRA, ERRFI1, TMEM79, NXPE2, GRN, TENT5C, NRBP2, KIF22, B3GNT9, STX11, ITPKA, ZYX, MPO, EXPH5, FAM135A, HSD11B2, CTSG, B3GALNT2, HOXA4, SOX4, PAWR, TSPYL5, TTC23, EHHADH, PPP1R12B, UNC93B1, LRCH2, SLC22A23, IRF1, PEX11G, CYP39A1, LGALS3BP, SPATA21, DEGS2, MAPK11, MGST3, MESP2, NIPSNAP2, INHBA, PJVK, FAM151B, RNASE2, CEP78, ATF7IP2, NIBAN3, THOC1, CORO1A, CARF, VPREB1, CCDC34, ZNF202, TMUB1, LRRCC1, JSRP1, ABI3BP, SRGAP2C, KIF4A, S100Z, QPCT, GPR55, KDM8, VSTM5, RFESD, TLR10, CCL23, NDC1, NAPG, SLC35G1, SAXO2, EFHD2, AQP3, ALDH7A1, POU2F1, NDFIP2, TFEC, ZNF205, FAM89B, MTBP, GJD3, PRELID3A, PRF1, FARSA, TSC22D3, ANKRD26, PLXDC2, RETREG1, FAM161A, TXNDC12, CKS2, TRIP10, SPDL1, EGR3, ST6GALNAC3, FCN1, DUSP1, TSPEAR, FGD2, DEPDC7, CTTN, HMGB1, MROH7, STEAP3, UGT3A2, MMP14, DAAM1, PIMREG, MKI67, FOS, ST3GAL6, NME4, ANKLE1, IRGM, ZNF532, ANKRD29, FHL1, RIBC1, CD247, CD19, PRDX2, MCM10, WRN, FNDC4, PECAM1, SLAMF6, RTKN2, EMP1, KIF5C, KISS1R, S100A12, EPOR, EMB, RBBP5, ORC4, PAFAH2, MPL, PLK2, ADRB2, CHAC1, CD244, RNF208, HMGN5, CFAP97D1, CHADL, FREM1, TMEM71, ORAI2, LEF1, ZBP1, C1QTNF12, TERT, DOP1B, SYNPO2L, CDHR4, EBF1, EFR3B, CRYBG1, CSTF2, MAGED1, RASSF4, TOP2A, CCDC159, HMMR, DUT, PRR5L, MCM7, EPS8L2, ITPK1, FAM171B, TTF1, CKAP4, SLC39A4, CREM, JAZF1, AURKB, CRACD, SMARCD3, ANGPT4, CIB2, PREX2, TRH, IL12A, AGTRAP, FAM209A, ZBTB38, TPSAB1, PI4KB, PLCXD2, PPP2R3A, GLCE, AMMECR1, NUCKS1, PACRGL, TRIB1, MS4A7, DNAJC9, SLC12A6, RNF213, MOAP1, RIF1, PDE4D, F2R, MMRN1, PIM1, TPM1, PYHIN1, LZTS3, HSP90B1, SLC30A4, C11orf65, KIFC1, ZNF879, ECE1, HOOK1, IQCK, B3GNT3, OPN3, TLR7, SPTA1, TMEM14C, HPR, IKZF3, BIRC5, PHYHD1, IGFBP7, ANXA3, ZNF438, AZU1, CD160, EMCN, SIRPG, UPP1, ATG14, FBXO2, KCNK1, ACVR2B, TYMS, SPMIP8, NRIP1, LEPR, PLD4, CABP4, ROCK2, LAMB2, MX1, RAB33A, VMP1, TUBA1B, OTUD3, ADCY4, RAB20, PKP2, STBD1, ASNS, SEZ6L, PTPRO, MGAT5, STAT1, LY6K, EREG, SPTBN2, KYAT1, PLEKHH3, CSF3R, CENPU, S100A9, GZMA, ROGDI, GLT8D2, XAF1, RRM2, FGF13, PDE4C, C5AR1, EFHC2, SLC25A23, PPP1R14A, NWD1, SLC33A1, HELLS, SHD, NDE1, CIITA, CRYBB1, FLT3, SHTN1, GRK3, CENPW, RGS1, AGRN, LPCAT2, CSF1, PRR7, TM9SF1, C3orf62, TEC, PMEL, CACNB2, TSPOAP1, VWF, ARMCX1, CEMIP2, BCL2L11, ACOX2, G2E3, IKZF2, ZDHHC14, CEP97, ATRIP, CELSR3, TNFRSF1B, RASL12, SLPI, IFIT1, SLC2A6, PLEK, SHPRH
